Paper: PMC6524933
Source: Rummagene, which extracts columns of genes from supplementary tables. Genes are given as human symbols even where the study used another organism, and not in the table's order.

Column: oncotarget-10-3227.nxml--Unnamed_0
Caption: 19 aberrantly overexpressed NKL homeobox genes in subsets of all analyzed T-cell lymphoma entities (**Table 1**)  Expression patterns of NKL homeobox genes in normal hematopoiesis and T-cell lymphomasGeneHHEXHLXMSX1NANOGNKX2-3NKX3-1NKX6-3TLX2VENTXDLX4EN1EN2HMX2NKX1-1NKX2-1NKX2-2NKX2-5NKX6-1TLX1TLX3VAX2
Genes (21): TLX2, TLX3, HHEX, HMX2, DLX4, HLX, VENTX, NKX1-1, NKX2-1, NKX6-3, MSX1, VAX2, NKX6-1, NANOG, NKX3-1, NKX2-2, NKX2-5, NKX2-3, TLX1, EN2, EN1
